Paper: PMC13602225 (part 14 of 14)
Source: Rummagene, which extracts columns of genes from supplementary tables. Genes are given as human symbols even where the study used another organism, and not in the table's order.

Column: mmc9.xlsx-Sheet1-Table_2_List_of_log2_Fold_Change_FC_for_unique_β_cell_DEGs_depicted_in_Figure_3G_heatmap
Genes (975): A1CF AACS AARS1 ABCA3 ABCC8 ABCE1 ABHD16A ABL1 ACAP3 ACBD6 ACP1 ACSL3 ACTL6A ACTR2 ACVR1C ADA2 ADAMTS2 ADCY2 ADGRL1 ADIPOR2 ADRA2A AGO1 AIG1 AKAP11 AKR1A1 AKT2 AKT3 ALDH9A1 ALG13 ALG5 ALKBH5 AMPD2 ANAPC15 ANKRD11 ANKRD17 ANKRD40 ANXA4 ANXA5 AP2A1 AP2B1 APEX1 APOB ARCN1 ARF4 ARFGAP3 ARGLU1 ARHGEF1 ARL2BP ARL4D ARL6IP5 ARMC10 ARMCX3 ARPC1B ARSI ASIC4 ASPHD1 ATAD1 ATOSA ATOX1 ATP2A2 ATP2B1 ATP2C1 ATP5F1B ATP5F1C ATP5F1D ATP5PB ATP6V0E1 ATP6V1A ATP6V1E1 ATP6V1F ATP6V1G1 ATP6V1H ATRAID ATRNL1 ATXN2 ATXN7L3 ATXN7L3B AUTS2 B3GAT1 BAG1 BAK1 BASP1 BBLN BCAR1 BCCIP BCOR BEX1 BEX4 BEX5 BLCAP BLOC1S2 BLTP3A BLZF1 BMPR1A BRD3 BRSK1 BSG BTBD1 BTBD2 BTF3L4 BTG1 C11orf71 C15orf61 C19orf53 C21orf58 C2orf68 C4orf33 CACFD1 CACNA1C CADM1 CADM3 CALB2 CALM3 CAMLG CAMSAP2 CANX CAPN2 CAPZA1 CAPZA2 CARS2 CBS CC2D1B CCDC120 CCDC47 CCM2 CCNC CCNI CCNY CCPG1 CCT3 CCT6A CD164 CD24 CD47 CD68 CD81 CD99 CDC123 CDC42BPB CDC50A CDCP1 CDH22 CDHR2 CDK16 CDKN1C CDS2 CEBPB CEBPG CERCAM CFL2 CHCHD2 CHD3 CHGA CHMP2A CHMP3 CHMP4B CHP1 CHRNA3 CHST9 CHURC1 CLASRP CLCN3 CLK1 CLN5 CLN8 CLTA CNIH1 CNPPD1 CNTN1 COL18A1 COL4A5 COL6A2 COMMD7 COPA COPB2 COPG2 COPZ1 COX20 COX4I1 COX7A2 COX7A2L COX8A CPD CPNE1 CPNE3 CPQ CREBZF CREG1 CRMP1 CSDE1 CSNK1A1 CSNK2A2 CST3 CSTB CSTF2T CTSA CTSL CTXN1 CUL3 CUL4B CUX1 CXCL16 CYP51A1 CYRIB DAG1 DARS1 DBNL DCAF10 DCAF7 DCAKD DCDC1 DCP1A DCTN2 DDRGK1 DDX1 DDX6 DENND2A DEXI DGKQ DHCR24 DHDDS DHRS2 DHRS7 DIP2C DISP3 DKK3 DLD DMAC2L DNAJA2 DNAJB11 DNAJB9 DNAJC4 DNASE2 DNMT3A DNTTIP2 DPH3 DPP6 DPP7 DPY30 DSTN DYNLRB1 EDEM1 EEF1A2 EEF2 EFNB1 EGLN1 EIF2A EIF3D EIF3E EIF3J EIF3M EIF4A1 EIF4E EIF4EBP2 EIF4H EIF5 ELF4 ELOC ELOVL5 EMC10 EMC4 ENO1 ENPP2 ENPP4 ENTPD4 ENY2 EPN1 EPS8L2 EPS8L3 ERAP1 ERO1A EVA1B EVI5L EVL FAAP20 FAM168B FAM193B FAM222A FAM3C FBXW5 FDFT1 FFAR1 FGD4 FKBP1B FLYWCH2 FMR1 FNBP4 FNDC3A FNIP2 FNTA FOCAD FURIN FXR1 FYCO1 GAA GAB2 GALNT1 GALNT11 GALNT13 GAP43 GAS2L3 GATD1 GCA GCC1 GCG GCLM GCNT3 GFPT1 GIPR GLIS3 GMDS GMPR GNAI2 GNB1 GNB2 GNG12 GNG2 GNG4 GNL3 GNS GOLGA5 GOLGA8B GOLM1 GOLM2 GOSR1 GPBAR1 GPC1 GPD1 GPKOW GPR107 GPR68 GRIA3 GSE1 GSK3A GSTA4 GSTM3 GTF2H5 GUCD1 GUCY2C H2AJ HABP4 HBS1L HCN2 HDAC5 HDDC2 HDLBP HEATR5B HERC2 HERPUD1 HEXA HEXB HEXIM1 HIGD1A HIPK3 HM13 HMGCL HMGN3 HNF4A HNRNPA2B1 HNRNPDL HNRNPK HNRNPUL1 HOOK1 HPRT1 HPSE HSBP1 HSD17B10 HSPA13 HSPA1B HSPA4 HSPA5 HSPA9 HSPD1 HTATSF1 HYOU1 ICMT IDH1 IDI1 IER2 IFI6 IFIT5 IFNAR1 IFT57 IGF1R IGF2R IGFBP5 IGSF1 IL10RB ILK IMPACT IMPDH2 INO80D INSM1 INSR INTS1 INTS11 INTS3 IRAK1 IRGQ ISG15 ISOC1 ISYNA1 ITGA3 IWS1 JUNB JUND KATNAL1 KCNMA1 KDELR2 KIAA1191 KIAA2013 KIF3C KLC1 KLF10 KLHDC3 KLHL15 KLHL2 KLHL36 KPNA1 KPNA6 KRAS KRT7 LAMP1 LAMP3 LETMD1 LIN7A LIPA LMAN1 LMO2 LRATD2 LRP10 LRP5 LRPPRC LTA4H LTBP3 M6PR MACF1 MACO1 MAF MAFB MAGED2 MALSU1 MANF MANSC1 MAP1LC3A MAP2K1 MAP2K2 MAP2K6 MAP3K10 MAP3K12 MAP6 MAPK1IP1L MAPK4 MAPKAP1 MARCHF8 MARCKS MARCKSL1 MAST3 MBD3 MCF2L MCL1 MCRIP1 MCTS1 MDH2 ME2 MED25 MED8 MEGF8 MEST MET METTL9 MEX3D MGAT4A MIA3 MIB2 MICOS10 MINDY2 MLLT6 MLST8 MLXIPL MOCS2 MORF4L1 MSRA MT-CO1 MT-CO2 MT-CO3 MT-ND2 MT-ND4 MTA1 MTMR6 MUC13 MVB12A MVD MYBBP1A MYDGF MYEF2 MYG1 MYL6B MYO16 MYO1C MYO5B MYO9B N4BP1 NAA15 NAV3 NBEA NBN NCKAP5L NCOA4 NCOR2 NDUFA1 NDUFA10 NDUFA11 NDUFB11 NDUFB3 NDUFB5 NDUFB9 NECAB3 NECTIN1 NEFL NEO1 NEU1 NEURL1 NFE2L2 NFKBIL1 NFKBIZ NHERF1 NHERF2 NHP2 NIBAN2 NKX2-2 NKX6-1 NME1 NME2 NME3 NME4 NMT1 NOL11 NOL7 NONO NOP53 NOVA2 NPDC1 NR3C1 NRXN1 NSMF NUCB2 NUMBL NUS1 OAZ2 OLA1 OPA1 ORMDL1 OS9 OTUD5 OXA1L P3H1 PABPC4 PACSIN3 PAM PANK3 PARM1 PBX1 PBXIP1 PCBD1 PCBP2 PCDHA4 PCGF3 PCMT1 PCSK2 PCYOX1 PCYT2 PDCD4 PDHB PDIA6 PET100 PFN2 PGD PGRMC2 PHF1 PHKA2 PHKB PI4KA PIGP PILRB PIM2 PINK1 PIP4P2 PITPNM1 PITRM1 PKN1 PLCB4 PLCXD1 PLEKHF2 PLXDC2 PLXNA2 PLXNA3 PLXNC1 PMAIP1 PNPLA7 PNRC1 POLR1D POLR2B POMGNT1 PPDPF PPFIBP2 PPP1CB PPP1CC PPP1R9A PPP1R9B PPP2CA PPP2R2A PPP2R5B PPP3CB PPP4R3A PPP6C PPP6R2 PPT1 PRDX6 PREPL PRKACA PRKACB PRKCA PRKCSH PRKDC PRKRA PRPF39 PRPF40A PRPS1 PRPSAP2 PRSS22 PSD3 PSKH1 PSMA2 PSMB10 PSMB2 PSMC2 PSMD11 PSME1 PSME4 PSMF1 PTDSS1 PTMS PTPN3 RAB11FIP1 RAB1A RAB26 RAB3IL1 RAB5A RAD21 RAD51D RALA RALGPS1 RAP1GAP2 RAP2C RASGEF1B RBFOX2 RBL2 RBM23 RBM3 RBM6 RBM7 RBMX RBP1 RCN1 RELL1 RETREG3 REXO2 RFX5 RFX6 RGL2 RGS2 RHOA RIMBP2 RIMS2 RIPK1 RLIM RNASE4 RNF114 RNF128 RNF187 RNF2 RNF43 ROCK1 RPN2 RPP25 RRBP1 RTN3 RTN4RL1 RUSF1 S100A11 SAFB2 SAMM50 SAP30L SART1 SCCPDH SCFD1 SCG3 SCGN SCOC SCYL1 SDC3 SDC4 SDK1 SDK2 SDR39U1 SEC22B SEC61A1 SEC63 SEL1L SELENOF SELENOI SELENOK SEMA4B SEMA5A SEMA6A SENP6 SEPHS2 SEPTIN5 SERBP1 SERF2 SERPINB9 SERPINI1 SESN2 SETD5 SEZ6L SF3B3 SF3B5 SFT2D2 SGCD SGSM2 SGTA SH3BGRL SH3GL2 SH3YL1 SHC2 SIL1 SIPA1L3 SKI SLBP SLC17A5 SLC25A1 SLC25A11 SLC25A14 SLC25A23 SLC25A4 SLC2A1 SLC2A11 SLC30A7 SLC30A8 SLC30A9 SLC33A1 SLC35F5 SLC36A4 SLC37A4 SLC38A2 SLC38A3 SLC39A10 SLC39A14 SLC39A9 SLC43A3 SLC9D1 SLU7 SMAD2 SMAD3 SMAD5 SMARCA5 SMARCAD1 SMIM7 SMPD1 SNRPB2 SNRPE SNU13 SNX2 SOAT1 SOD2 SORBS2 SORL1 SPATA13 SPATC1L SPCS1 SPINT1 SPTBN1 SRF SRI SRP19 SRP54 SRP72 SRP9 SRPRB SRSF5 SSR1 SSR3 SST SSU72 SSX2IP ST3GAL3 STARD5 STAT6 STC2 STK39 STK40 STRAP STT3A STX10 STX17 STX1A STX3 SURF4 SWI5 SYT13 SYT16 SYT4 SYTL1 TAF7 TAF9 TAOK1 TBL1X TCEAL5 TCEAL8 TCEAL9 TCN2 TDP2 TECPR1 TFRC TGOLN2 THAP5 TIAL1 TIGD5 TIMM13 TIMM17A TIMM8B TM2D3 TM7SF2 TM9SF4 TMED1 TMED4 TMED9 TMEM109 TMEM126B TMEM128 TMEM132A TMEM14A TMEM178B TMEM179B TMEM181 TMEM183A TMEM184C TMEM219 TMEM230 TMEM35B TMEM37 TMEM50A TMEM59 TMEM63C TMEM97 TMEM9B TMPRSS6 TMSB10 TMUB1 TNFRSF1A TNIK TNKS2 TNR TOMM6 TOMM70 TOP1MT TP53INP2 TPD52L2 TPGS1 TRAF7 TRAPPC1 TRAPPC4 TRIM41 TRIM9 TRIP12 TRIQK TRIR TRMT10C TRO TSC2 TSHZ2 TSNAX TSPAN13 TSPAN17 TSPAN7 TTC39A TTC5 TTYH3 TUBA1B TUBA4A TUBB2B TUBB3 TUBGCP2 TUSC2 TUSC3 TUT4 TXLNA TXNDC5 TXNL1 UBA2 UBB UBC UBE2G1 UBE2V1 UBE3A UBE4B UBL3 UBP1 UBXN1 UBXN6 UCK1 UCP2 UFC1 UGDH UNC13A UNC13B UNC5A UNC80 UQCR10 UQCR11 UQCRC2 UQCRFS1 USF2 USH1C USO1 USP34 USP9X VAMP2 VAMP7 VAMP8 VARS1 VIRMA VLDLR VMA21 VMP1 VPS39 VPS54 VPS72 VWA5B2 WBP4 WDFY1 WDR24 WDR83OS WIPI2 WNK1 WSB1 WSB2 WSCD2 WWC3 XAB2 XPNPEP1 XRN1 YBX1 YIPF4 YPEL3 YWHAQ ZBTB10 ZBTB20 ZBTB33 ZBTB46 ZC3H15 ZC3H4 ZFHX3 ZFR ZMPSTE24 ZMYND11 ZNF146 ZNF260 ZNF428 ZNF639 ZNF652 ZNF655 ZNF783 ZNF791

Column: mmc9.xlsx-Sheet1-Table_3_List_of_log2_Fold_Change_FC_for_unique_δ_cell_DEGs_depicted_in_Figure_3H_heatmap
Genes (134): ABCD3 ABHD12 ACACA ACTG1 AGAP1 APLP2 ARL1 ATP5F1B ATP5ME ATP6AP2 ATP6V1A BAG1 BCAS4 BMI1 BUD31 C1GALT1C1 CAMTA1 CCDC117 CCDC124 CD63 CDV3 CGN CLPX CLU CNEP1R1 COX17 CUL3 CXXC5 CYB5D2 CYSTM1 DAGLA DCTN2 DDIT3 DDN DICER1 DLG1 DPH3 DUSP10 DUSP6 DYNC1I2 EI24 EIF1 EIF3K EIF4G2 ERO1A EXOSC4 FAM107B FIS1 FRRS1L GINM1 GLS GNPAT GOLGA7 GP1BB GPC6 GRAMD1A GTPBP4 HACD3 HDGFL3 HDHD3 HIRA HMGN3 HSPA4L IFIT2 IGF2R INPP5A JUND KLHL2 LAMB1 LAPTM4B LBR LHPP LMBRD1 LRBA LTAP1 LTBP3 MAN2A1 MANSC1 MED10 MICOS13 MMGT1 MT-CO1 MTURN NAA20 NCKAP5L NDUFB5 NHP2 NLRC5 NUDT3 OFD1 OLFML3 PBX1 PCBP2 PCDH1 PCGF2 PCMT1 PCMTD1 PI4KA PLPP3 PLXNA2 PPIB PPP1CA PRKAR2A PSIP1 QSER1 RAB1B RBMX RNF31 RNF4 RTP4 SART1 SCLT1 SEC14L1 SEZ6 SLC29A1 SLC39A10 SLC44A2 SREBF2 SSR3 ST3GAL1 TCEAL2 TERF2IP TIMM13 TMA7 TMEM258 TMSB4X TRAP1 TRIR TSPAN13 TUBGCP6 UGCG WNT4 ZBTB4 ZNF709

Column: mmc12.xlsx-Sheet1-Table_1_List_of_log2_Fold_Change_FC_for_NFκB-associated_DEGs_following_IFNα_treatment_as_depicted_in_Figure_5A_heatmap
Genes (28): BST2 CD74 DAB2IP DNAJA3 IFIT5 KLF4 MTDH MYD88 NKIRAS2 OPTN PIM2 RBCK1 RIPK1 RNF31 SHISA5 SQSTM1 STAT1 STAT3 TFRC TICAM1 TMEM9B TNFRSF1A TNFSF10 TRIM25 TRIM5 VEGFA XIAP ZC3HAV1

Column: mmc12.xlsx-Sheet1-Table_2_List_of_log2_Fold_Change_FC_for_Type_I_IFN-associated_DEGs_following_IFNα_treatment_as_depicted_in_Figure_5B_heatmap
Genes (36): ADAR B2M BST2 CD74 DDX60 EIF2AK2 IFI44 IFI44L IFI6 IFIH1 IFIT1 IFIT2 IFIT3 IFIT5 IFITM2 IFITM3 IRF7 IRF9 ISG15 ISG20 MOV10 MX1 MX2 OAS1 OAS2 OAS3 PML RSAD2 RTP4 STAT1 STAT2 TAP1 TAP2 TRIM5 USP18 ZC3HAV1

Column: mmc12.xlsx-Sheet1-Table_3_List_of_log2_Fold_Change_FC_for_Apoptosis-associated_DEGs_following_stress_treatment_as_depicted_in_Figure_5F_heatmap
Genes (130): ANXA4 ANXA5 APIP APP ARAF ARF4 ARMC10 ATF4 ATP6V0B ATP6V0E1 ATP6V1D BAK1 BCAP31 BCL2L1 BCL6 BMF CALR CAPNS1 CASP3 CBX4 CD74 CISD2 CLIP3 CLN3 CTSA CTSB CTSD CYCS DAB2IP DDIT3 DDIT4 DDRGK1 DNAJA1 DNAJA3 DNAJC3 DNPEP DRAM2 DSG2 EIF4G2 EP300 ERBB3 FNTA FOXA1 GBA1 GRINA GRN HDAC2 HIGD1A HIPK3 HNRNPK HSP90B1 HSPA5 HSPA9 HSPD1 HTATIP2 IFI16 IFI27 IFI6 IFIT2 IFIT3 IGFBP3 KPNA1 LATS1 LGMN MAPK1 MAPK8IP3 MCL1 MDK MTDH MX1 MYD88 MYDGF MYO18A NAA15 NEUROD1 NFE2L2 OPA1 OPTN PLSCR1 PMAIP1 PML PPP3R1 PPT1 PRDX3 PSMA2 PSMA4 PSMB1 PSMB2 PSMB5 PSMC2 PSMD10 PTK2B QRICH1 RAB8A RHEB RHOB RIPK1 SC5D SERPINB9 SH3GLB1 SH3RF2 SHC1 SMAD5 SMCR8 SNX6 SQSTM1 STAT1 STAT3 STK11 SVIP TAF9 TFRC TMBIM1 TMBIM4 TMBIM6 TMEM109 TMEM14A TMEM59 TNFSF10 TP53INP1 TRIM21 TRIM24 TSC22D1 UBB UFM1 VDAC1 VEGFA VHL XIAP YWHAQ

Column: mmc12.xlsx-Sheet1-Table_4_List_of_log2_Fold_Change_FC_for_Mitochondria-associated_DEGs_following_CVB3_infection_as_depicted_in_Figure_6A_heatmap
Genes (63): ACAT1 ACSL3 ATAD1 ATP5F1A ATP5F1B ATP5F1C ATP5F1E ATP5MK ATP5PB ATP5PD CISD2 CLPX COQ10B COX16 COX6C COX7A2L CYCS DLD ETFA FH HADHB HIGD1A HSPA9 HSPD1 MAOA MCL1 ME2 MICOS10 MIMS2 MPC2 MT-CO1 MT-CO2 MT-ND4 MTX2 NDUFA1 NDUFA5 NDUFA6 NDUFAB1 NDUFB11 NDUFB3 NDUFB4 NDUFB9 NDUFS1 NDUFS5 NRAS PDHB PMAIP1 PYURF SDHB SLC25A33 SLC25A5 SLC44A2 SMIM30 STMP1 TIMM17A TMEM126B TMEM14A TMEM70 TOMM5 TOMM70 UBB UQCRC2 VDAC1
